Gene lists read by software from the paper's tables and supplementary files (Rummagene). Names were converted to human gene symbols, whatever the organism studied; row order is not kept.

Genes (287): TIGAR PC NDUFAF5 COX16 MRPL3 HMGCL ALDOB BCKDHB ACAT1 WARS2 TIMMDC1 MRPL44 USP18 PER2 SDHB PET100 NAXE LIG3 NDUFA6 NDUFS6 GOT2 PDHB PHKA2 UQCRH RARS1 NDUFS4 LYRM4 MARS1 HADHB NSUN3 LRPPRC TSFM SLC52A1 MT-CO1 HIBCH TAFAZZIN SERAC1 CYC1 ECHS1 SLC25A19 SLC25A4 TP53 TRMU PFKFB2 MRPS2 PMPCA EARS2 DLAT CHCHD10 FBXL4 GATC HIF1A HTRA2 FASTKD2 FARS2 MT-CO2 MRPS14 NADK2 CA5A NDUFA12 SDHD ELAC2 NDUFB8 LETM1 NAXD POLG ALDH7A1 AARS2 COA8 SLC25A12 DTYMK MT-ND1 LDHAL6B NDUFB11 PMPCB PDHA1 TIMM50 SLC25A10 PHKG2 NDUFA1 LDHB NDUFS3 OGDH NDUFS1 NDUFAF4 FDX2 DNM1L SFXN4 NDUFS2 SLC25A21 ATP5F1E MICOS13 CLPB STAT2 NFS1 HADH HAGH LDHA OCRL TKFC NDUFV1 NDUFAF3 SLC7A7 PDHX MRPS22 COQ2 PNPLA8 COXFA4 NDUFB10 PUS1 HS6ST2 NDUFA13 SURF1 NFU1 RYR1 UQCRC2 ISCA1 PDSS2 SCO2 NDUFAF8 NDUFA9 TRMT10C UPB1 SLC3A1 PPCS NARS2 YARS2 MRPS7 TANGO2 NGLY1 DARS2 GFM2 PET117 ATP5F1D LYRM7 VARS2 MRPS34 COX10 PDP1 ALDH6A1 PHKB DLD PARK7 GYS2 FBP1 MPV17 SLC37A4 NDUFB9 ISCU TYMP DBT MTRFR MT-ND5 NDUFA10 SQOR MRPS16 UQCRFS1 GATD1 DGUOK LONP1 PNKD ATAD3A YARS1 C1QBP SYNJ1 SLC19A3 NDUFB3 MT-ND6 KARS1 LDHD GFER TRMT5 COX15 MT-ND2 ACAT2 LIPT1 MTFMT TMEM126B NDUFAF6 COX8A TACO1 COX14 NDUFV2 MRPL12 LDHC BOLA3 TXN2 RARS2 MT-CYB TMEM70 COQ4 TIMM22 UQCC2 TPK1 AGK NDUFA11 SLC25A3 CARS2 HPDL MTO1 NDUFA2 POLG2 COQ9 UQCRB FH LARS2 MRPS28 SUCLA2 MECP2 G6PC1 POLRMT PNPT1 NDUFS7 TK2 MDH2 COX20 DNAJC19 MT-ND3 PRORP NDUFAF2 COX6B1 SOD1 PCCA MLYCD TUFM GTPBP3 FOXRED1 RNASEH1 SLC25A13 GFM1 LARS1 PITRM1 MT-CO3 COQ8A ADAMTS13 COX5A NDUFC2 COX4I1 PDSS1 BCS1L GATB TWNK SLC25A42 UQCC3 IBA57 SLC25A26 TRNT1 PCCB PPM1B MPC1 RMND1 HADHA GATM NDUFB7 COA6 PYGL PNPO LIAS ETHE1 NDUFAF1 NDUFS8 ATPAF2 NUBPL ACTN3 BCKDHA PREPL MIPEP PCK1 TARS2 LIPT2 CAMKMT COX6A2 ACAD9 MT-ND4 IFT56 MT-ATP6 PLPBP UQCRQ NDUFA8 HSD17B10 SUCLG1 RRM2B CYP27A1 AIFM1 QRSL1 SCO1 SDHA
Column: DataSheet_3.csv--gene

Genes (19): CYC1 PC ETHE1 AIFM1 ALDH6A1 SLC3A1 PYGL YARS2 SLC25A10 GATM TYMP BCKDHA COQ2 ALDOB FBP1 NDUFB7 NDUFV1 ECHS1 COQ4
Column: DataSheet_4.csv--Unnamed_0

Paper: PMC10917958
